Paper: PMC2799401
Gene lists read by software from the paper's tables and supplementary files (Rummagene). Names were converted to human gene symbols, whatever the organism studied; row order is not kept.

Column: 1744-8069-5-70.nxml--Gene_Symbol
Caption: From the **2**  Summary of putative new gene candidates implicated in the neuropathic pain model SNI at the dorsal root ganglia levelSERPINA3NIL-6CSF-1TLR4C3MCP-1/CCL2P2RY14CLIC-1CASP3ITPKCMAP2K6CREMMaoaMMP3MMP16SERPINB2
Genes (12): C3 IL6 CASP3 TLR4 MMP3 P2RY14 ITPKC MMP16 SERPINB2 CREM CSF1 MAP2K6
